Paper: PMC13657193
Source: Rummagene, which extracts columns of genes from supplementary tables. Genes are given as human symbols even where the study used another organism, and not in the table's order.

Column: EVJ-58-1552-s007.xlsx-cementum-Gene_Ageing
Genes (25): IGFBP5 YWHAE MMP2 FGF23 ALPL FAM171B ACTN1 IQGAP1 MFRP PODN COL12A1 IGF1 CCT4 SON KAZALD1 CALR ITIH2 AHCY YWHAB MMP13 SFRP2 CA2 SPP2 S100A11 SEC23A

Column: EVJ-58-1552-s007.xlsx-cementum-Gene_Disease
Genes (29): TCP1 COL15A1 NUCB1 PLBD1 IGFBP5 SERPINA1 CFL1 HNRNPK CS COL14A1 IGF1 LGALS1 TGFBI TPP1 SEPTIN9 IGFALS ANXA11 KHSRP FAM171B PPME1 TUBB C1QTNF3 ENO1 NTS A2M CP RACK1 LRRC17 PRELP

Column: EVJ-58-1552-s004.xlsx-dentine-Gene_Ageing
Genes (22): BMP1 C2 AKAP11 PCOLCE2 FRZB SERPINA6 CCL16 SEMA3E PCNP DSPP PCSK5 MDK TIMP2 PTN FGA PSMA5 MATN2 HHIPL1 EHD4 MANBA A2M APOB

Column: EVJ-58-1552-s004.xlsx-dentine-Gene_Disease
Genes (26): PTN ITIH4 PSMA5 HRG AFP PLBD2 RBM41 CEP55 SEMA3D CLU TIMP2 PLG CHMP5 FSTL1 HSPG2 NCKAP1 ITIH2 FGA SERPINA5 ACTR3B C5 FTL CD248 MAN1A1 SCN2A CFI

Column: EVJ-58-1552-s001.xlsx-enamel-Gene_Ageing
Genes (26): APOA4 CRP COL5A1 SRPX2 S100A1 PHEX ANXA5 MMP20 IBSP COL11A2 TIMP1 NUCB1 SFRP2 SPARC HIPK1 SPON1 SERPIND1 FASN APP COL6A2 PPIB PLOD1 GAPDH TUBB4B NME2 HSPG2

Column: EVJ-58-1552-s001.xlsx-enamel-Gene_Disease
Genes (28): MMP2 EEF1A1 CENPH CTHRC1 BGN TIMP1 COL22A1 SERPINF1 HRG PPIB ECM2 COL1A1 COL11A1 HIPK1 MMP20 CCDC80 MSN APRT COL5A2 UBA52 MMP13 ANXA5 SERPIND1 COL2A1 EFEMP2 APP IBSP COL1A2

Column: EVJ-58-1552-s005.xlsx-pulp-Gene_Ageing
Genes (27): STPG4 SPP2 ALDH16A1 ALDH3A2 AKIRIN2 THBS1 ATP2B1 NME2 ERC2 BCKDHB CSPG4 RRAGD SNRPB ARHGAP18 EDF1 NAP1L4 ACSF2 DDX23 RNASEK MACF1 MYO1B ACAN SCP2 FGA DNAJB11 MPRIP ACAA1

Column: EVJ-58-1552-s005.xlsx-pulp-Gene_Disease
Genes (28): ANK1 MMP2 FARSA AKAP11 RAB11FIP5 MYO1B SCARA3 DLST LAMP1 DCUN1D1 PGM5 LTBP3 APOH FSTL1 GREB1L FTL EIF6 RHOB HNRNPA0 PRKCSH F2 GPI RBBP4 SLC49A3 TBR1 BGN PRELP LRRC59
